Source: Rummagene, which extracts columns of genes from supplementary tables. Genes are given as human symbols even where the study used another organism, and not in the table's order.

Genes (115): DUT, PDXK, FBXO34, PGP, HEXIM1, EFNB3, ZNF653, NTRK3, MMD, BBC3, SIRPA, IL11, SLC35E1, PVALB, ZNF493, TM2D3, SYNE4, LANCL3, NLGN2, NUDT21, SEH1L, SARM1, PDE4A, ELAVL3, PLPPR2, CTXN2, DYRK1A, DIRAS1, GAS7, PRPS2, MOV10L1, DNAJC28, SRXN1, PRRT2, THUMPD1, MCOLN1, TMEM74B, PNMA8C, PBX4, ZNF154, RPH3AL, ATP6V0A1, GLA, SV2B, CALM1, PLCXD1, TRMT6, MATK, GALK2, DGKE, SLC43A2, ICAM5, ZCCHC12, DOC2A, SLITRK4, TSPAN7, CLUL1, TM9SF4, GNAO1, NPTXR, NUP93, CCDC120, SEZ6L2, ALOX15, ST8SIA5, ARHGAP36, EDN3, HIPK4, SLC25A14, DBP, NACC1, SIPA1L3, MGAT3, RIMS4, ADAM11, ARK2N, KPNA2, UTY, SLC7A6, ZFY, PANX2, MPPE1, MED16, VAPB, GTPBP3, ALPK3, NFE2L1, MAGEE2, YIPF2, RETREG3, RNF157, EPN1, TINCR, TIMP2, ASPDH, EPS8L1, SLC24A3, MYPOP, KIAA0513, MINK1, TXNDC11, SEMA6B, NKRF, CACNG2, TAFA5, XBP1, HCCS, PTRH2, MAZ, MAP3K10, SLC25A17, UNC13A, STAC2, SGSH, IGLON5
Column: elife-70779-fig8-data2.xlsx-Raw_enrichment_results-Unnamed_1657
Caption: of the adjusted p-value of each term. See also Figure 8—source data 1 and **Figure 8—source data 2**  Enrichment results of the genes in the consensus module (colored ‘turquoise’)

Genes (112): CA4, MSL3, SEPTIN6, RASL10A, PDYN, MAP1S, SLC35G6, ZFR2, HDHD2, UBE2Z, THOP1, AP1S2, PPP1R12C, AFF2, OGFOD1, DTWD1, NOG, ARL2BP, ELAVL3, DUT, XK, KCNJ6, C20orf202, CHD3, CANT1, SLC35F4, EFTUD2, SLC26A11, PANX2, GATD3, SCO1, TIMM29, KCTD13, AMFR, TTC7B, COPS2, FUT1, STK26, TLCD3B, PRRT2, IER2, KCTD17, ARHGAP36, ARMCX1, LIAT1, GART, ST8SIA2, ATCAY, AFG3L2, SCRT2, COASY, PGRMC1, CDIPT, TTC9B, NTRK3, VSIG10L, ZC3H7A, DENND6B, MIEF1, ALKBH6, CFAP61, LSM14B, UNC13A, ZNF653, ECSIT, R3HDM4, ADCYAP1, KIF3B, RNPS1, GNAS, CAMSAP3, ALG12, TIPE1, MED26, FBXL20, CDKN2D, SPTBN4, ZNF14, SSTR2, MAGEE1, GSE1, NOVA2, RNMT, ST13, LRRC4B, LRRN4, ZGLP1, ARHGDIG, ZSCAN5B, MEIS3, UBE2S, ASMT, CASK, RILP, PRMT7, MAGIX, REXO5, AKAP1, YWHAB, HEXIM2, DET1, GLTPD2, ST8SIA5, PRPSAP1, DPF1, SAFB, CBX6, ZNF208, ZNF671, PNMA8A, C17orf107, TUBG1
Column: elife-70779-fig8-data2.xlsx-Raw_enrichment_results-Unnamed_1658
Caption: of the adjusted p-value of each term. See also Figure 8—source data 1 and **Figure 8—source data 2**  Enrichment results of the genes in the consensus module (colored ‘turquoise’)

Genes (115): CIAPIN1, SS18L1, TMEM185A, C16orf95, VPS53, FAM110A, SYP, PHOSPHO1, SYAP1, SPINT2, CBX7, APPBP2, HSD11B1L, SYT5, RSL1D1, ZNF628, HAS1, ZSCAN5A, UNC119, ZNF519, CAMTA2, C20orf203, MOV10L1, PNMA8B, NUDT21, HDHD2, ZNF529, SEZ6L2, TULP2, POLR2A, CBX8, CLEC4G, RPA1, DGKE, DENND6B, NMT1, SLC8A2, ZSWIM4, TUBG2, PPP5C, DET1, LDAF1, ABCA3, PPP6R2, COPS2, MAP1S, RPS6KA5, MESP1, BMP2, FMNL1, FAM174B, L3MBTL2, FRMPD4, NEFH, FKBP1A, NUP93, SLC27A2, LPIN2, CARM1, ATP6AP2, GALK2, EDN3, CDIPT, PTPRS, TMEM38A, ATCAY, ARMCX3, SMARCA4, FDX2, RNF113A, DOC2A, ADSL, STK26, ARMH4, ARSL, TMSB4Y, LTBP4, HS6ST2, AIRE, ADPRM, ZNF587B, COG1, PDXP, CEP76, ZNF554, KCNN1, ATRX, ELFN2, STEEP1, EPX, SMPD3, PRDM15, ALOX12B, PGAP6, KISS1R, ZNF682, ZNF441, INSM1, SYT3, CTIF, UBE2O, MLX, ZNF91, KCNE2, CCNP, ZNF653, KRABD4, ENDOV, NEUROD2, MINK1, MAPK3, ECSIT, STK35, TOMM34, NMRK2
Column: elife-70779-fig8-data2.xlsx-Raw_enrichment_results-Unnamed_1659
Caption: of the adjusted p-value of each term. See also Figure 8—source data 1 and **Figure 8—source data 2**  Enrichment results of the genes in the consensus module (colored ‘turquoise’)

Genes (114): CCR10, SIRPA, TLCD3B, DYM, DNMT3B, ZNF48, RSPO4, PRR36, NPTX1, GCAT, AKAP1, RANGAP1, SBF1, HSFX1, DACT1, PDE4A, MAP3K14, LSM14B, NUMBL, ARSF, ZNF814, RBBP7, PIGS, HRH3, GSPT1, ARMCX2, PPP1R3F, MESP2, HS6ST2, NXPH3, METTL2A, PGAP3, POLR2C, KCTD13, AKAIN1, GEMIN4, LRRC28, LONP1, ZNF382, KRABD4, SIN3B, PALM3, ZNF675, SYNGR1, PANX2, MAP2K4, NAPB, PGK1, DTWD1, GPC3, CBX4, ZNF582, SLC9A7, SPC24, ZFP90, ZNF878, TSPOAP1, YIPF2, PIK3R2, PLD3, KLK5, THOC5, SENP3, GPR68, RTN4RL1, ACBD4, PNMA8C, KCNN1, ZNF441, EEF2, C1GALT1C1, SEH1L, ECSIT, CCNF, CTIF, CRYM, CYGB, CFAP410, PIGT, PDXP, KPTN, PLCB1, ZNF430, ARL2BP, CATSPERG, PRPS2, MCHR1, MIEF1, FBXO31, ZNF615, SIM2, EPN1, C17orf107, NKRF, PPP6R1, RAB37, ALOXE3, DHDH, PIGQ, RMC1, GABPB1, ZNF556, OGFOD1, RETREG3, NMRK2, MESP1, TINCR, TFF3, SEZ6L2, TMC2, ZFP3, CALM3, TMX4, CBARP
Column: elife-70779-fig8-data2.xlsx-Raw_enrichment_results-Unnamed_1660
Caption: of the adjusted p-value of each term. See also Figure 8—source data 1 and **Figure 8—source data 2**  Enrichment results of the genes in the consensus module (colored ‘turquoise’)

Genes (115): ZSCAN5B, EPB41L3, ZNF667, OCEL1, PDYN, GGN, CX3CL1, RNMT, MAPK3, HDX, MLLT1, DCAF12L2, ALDOC, PLCB4, TGFBR3L, SEPTIN6, ZSCAN1, BAIAP2, BRSK1, MESP2, HPRT1, RAB40C, DENND6B, SHISA9, WFDC2, EGLN2, TEDC2, ZNF57, NUP88, MXRA7, SNPH, ZC3H7B, HES7, EEF2, NIPSNAP1, USP27X, EPX, PSMD3, REPS2, NECAB3, CNTNAP1, SHROOM2, MRM3, ARHGAP44, PDZD9, KLK7, FADS6, ZNF69, CRHR1, ZBTB7A, LIN7B, JPH3, TLK2, ZNF689, HEXIM1, TIMM29, ZNF441, ZNF563, SLC37A1, TUBG1, MAPK8IP2, BEX5, PLCB1, HLCS, SLC27A2, MTMR4, EEF2K, GNRH2, SYNDIG1, DMXL2, MAST3, CACNA1I, NAPA, CABLES2, CD99L2, RAB3D, SAFB, DAAM1, TRAPPC2, CDKN2D, NUP93, SLC9A7, HIPK4, DACT3, TTC39C, CCDC88C, DYM, ZNF714, MGAT3, EFNA2, GCAT, USP11, DOC2A, GDPGP1, PPP2R1A, DPH1, CDH3, LIPG, TRPM2, ZNF567, SS18L1, ZNF681, RAB3A, DOK4, KCTD13, PNMA8A, LYSMD4, SLC25A17, ANKRD54, FXR2, CAMTA2, TBC1D16, SPOP, GPC3, PRKACA
Column: elife-70779-fig8-data2.xlsx-Raw_enrichment_results-Unnamed_1661
Caption: of the adjusted p-value of each term. See also Figure 8—source data 1 and **Figure 8—source data 2**  Enrichment results of the genes in the consensus module (colored ‘turquoise’)

Genes (115): ZNF541, SNAPC2, ZNF829, DNAJB7, CYP2A6, NF2, ZNF726, UPF3B, SNAP25, ARHGAP28, PDE4C, RPAIN, SPTBN4, WDR4, ABHD8, LYSMD2, SPPL2C, MRTFB, LIPG, PWWP3A, HSD11B1L, SUMO3, CABYR, MAP1LC3A, SHANK3, TEF, ARL2BP, KCTD2, KLK10, KATNB1, PPM1E, SMARCA4, GABPB1, JKAMP, TLCD3B, ANKRD54, KLHDC4, PABIR2, HPRT1, EIF3L, DHPS, HEXIM2, ADGRL1, ZNF77, EEF2K, CABLES2, C19orf73, CIAPIN1, ZNF493, MFSD11, HCCS, TTC3, PNMA8B, PVALEF, TANGO6, ZBTB7A, ZNF774, GID8, TRIP11, CARM1, ZSCAN5A, ZNF69, MYO5B, TIMM22, MIEF1, ENTPD6, CDK16, BECN1, TBC1D24, RYR1, ELAC2, DOC2A, APOOL, STRN4, TUBG2, ACOT8, AP1S2, ADSL, ZNF48, FAM117A, ZNF878, RHBDL1, SMARCA1, ZSCAN18, GABRQ, NHS, IL11, STK35, POLR3E, CYB561, SLC25A41, PLCB4, PPP6R2, FKBP1A, ZFP3, CERS3, ZNF470, AVP, NUDT11, SGSH, FAM222B, CFAP119, SGSM2, ESCO1, GDPGP1, ZNF41, TMSB15A, PLPPR2, MSL1, CREB3L3, SHBG, VAMP2, PIK3R2, ZNF610, MTMR4
Column: elife-70779-fig8-data2.xlsx-Raw_enrichment_results-Unnamed_1662
Caption: of the adjusted p-value of each term. See also Figure 8—source data 1 and **Figure 8—source data 2**  Enrichment results of the genes in the consensus module (colored ‘turquoise’)

Genes (115): SLC25A17, DMXL2, FMNL1, UBOX5, KAT7, PARN, ZNF875, CHM, LONP1, TLCD3B, ZNF878, SBF1, GGT7, MGAT5B, ANKRD24, ZNF534, NUP88, CTXN1, ARMC7, EEF1A2, VSIG10L, MAPK3, USB1, ASB7, AKAP8, CTU2, ABR, PPFIA3, PTGES3L, CCDC157, TLE5, CX3CL1, APC2, SSBP4, ZSWIM3, CYP2A7, ZNF521, MSL3, CSDC2, LGMN, PITPNM3, ZNF208, DYRK1A, POLR2C, ZNF628, ZNF689, CNTNAP1, FBXL19, FAM156A, UTP14A, SLC25A23, SYN1, ACR, SIRPA, CHRNA4, ZNF329, PPM1E, RTL8B, SPC24, CAPN12, RAB3A, ZNF563, CALM3, LRRC37A, BAIAP2L2, RBBP7, YIPF2, MYO5B, PYGB, RAPGEFL1, EFNB3, LTBP4, USP11, FKRP, UNC45A, PLCXD1, ELAVL3, FSD1, ATP6V0C, WDR24, CDR2, EIF3L, SLC35D4, PABIR2, TRIM37, GPRASP1, TMC2, SCML2, MBD1, SLX9, HAS3, POLR3E, FLOT2, BTBD3, RTN1, SMIM17, ADSL, ZNF582, ACE, SLC26A11, PKNOX1, COX10, DDA1, FSCN2, RNF113A, LAMP5, PNMA3, RANGAP1, VSTM2B, FBXW9, MNT, TMOD2, RAB12, PFAS, ZSWIM9
Column: elife-70779-fig8-data2.xlsx-Raw_enrichment_results-Unnamed_1663
Caption: of the adjusted p-value of each term. See also Figure 8—source data 1 and **Figure 8—source data 2**  Enrichment results of the genes in the consensus module (colored ‘turquoise’)

Genes (115): GRIN2D, KCTD1, SHD, RHOXF1, CRK, PLCXD1, CHD3, WIPF2, EPN1, ZNF28, GTPBP3, GPR173, ZNF91, PDE4C, ANKEF1, JPT1, RANGRF, TNPO2, RAB3D, CIAPIN1, NOMO1, FBXL16, CTSA, RNF215, TPX2, ELAVL1, REPS2, SIX4, CDKL5, KCNJ6, ZC3H7B, ITGA3, CDR2, ARHGDIA, KCNJ4, CHTF8, HS3ST2, ENDOV, ATP1A3, PTGES3L, SMG8, DHRS13, ZNF569, BAIAP2L2, RPAIN, NPAS1, LEO1, U2AF1, UBXN6, KIAA0753, PDPK1, ZFP28, TK1, RTL8B, ZNF48, DIAPH2, PSPN, ZNF653, LYSMD2, FRMPD4, TRIM37, STX1B, CHGA, ADARB1, TM2D3, ZNF563, PNMA6A, STK35, MCHR1, SKA1, CDT1, GNA11, RCCD1, PLK5, SLC25A14, C19orf12, RMC1, TUBB4A, FASTKD5, SMIM10L2B, DACT3, ASMTL, MAPK8IP2, MBD1, HS3ST3B1, MAPK3, HNRNPL, MAP3K14, KCNH6, MMP15, RALBP1, GPRASP2, ELK1, DOK4, CFAP119, WIZ, MMP24OS, NUMBL, RUNDC1, ZNF41, ISM1, LRRC37A2, HAS1, ST13, REX1BD, KCNQ2, ZNF544, DHPS, RAP1GAP2, ZNF835, STMN3, SLC17A7, DESI1, TIMM29, NOP56
Column: elife-70779-fig8-data2.xlsx-Raw_enrichment_results-Unnamed_1664
Caption: of the adjusted p-value of each term. See also Figure 8—source data 1 and **Figure 8—source data 2**  Enrichment results of the genes in the consensus module (colored ‘turquoise’)

Genes (115): PCSK2, P2RX5, PRC1, DCC, ANKRD29, RTL8C, ZNF689, FTSJ1, CFAP20, ECSIT, NAPG, NDEL1, KLHL26, ZG16B, PITPNM3, IQSEC2, SEC14L6, RTBDN, UQCC1, STK26, GGA3, LZTS3, PDK2, ZNF649, PDXDC1, SMG8, TMOD2, REXO1, FBXL19, SMARCA4, SKA1, ARHGDIG, ZNF675, PCBP3, ZNF470, ASMTL, TNFSF9, FSD1, ADAMTS10, SREBF2, SLC12A5, SLC25A41, SLC43A2, SCAF1, CCDC47, SLC38A6, RUNDC1, CDC6, LOC122526780, SMIM10L2A, PRPS2, RRP1B, PCDH19, BBC3, CCNE1, EEF1A2, VAT1, XKR7, SEZ6, TIPE1, EGLN2, RANGAP1, NHS, ZNF570, TNPO2, PGS1, STRN4, PLPPR2, SHANK3, ZNF286A, GNG13, TEF, KCNJ4, MAPK6, ZSCAN22, ELK1, CDH2, B3GALT5, DHPS, GRIK5, TMC2, PNMA6F, ZNF48, SSBP4, SNAP25, KCNJ14, YPEL2, DNAL4, NPTX1, AP1M1, PEG3, CELF5, POLR2C, GPRASP3, KATNB1, UNC13A, CBFA2T3, ARSL, MOAP1, UTP4, ARL17A, KCNAB3, MAFG, ZNF468, SLC25A17, FBXO27, DNAJC5, CRHR1, TMEM255A, PPEF1, ZSCAN5B, ZNF668, PTPRA, USP31, HS3ST2
Column: elife-70779-fig8-data2.xlsx-Raw_enrichment_results-Unnamed_1665
Caption: of the adjusted p-value of each term. See also Figure 8—source data 1 and **Figure 8—source data 2**  Enrichment results of the genes in the consensus module (colored ‘turquoise’)

Genes (115): ELAVL3, ZNF582, ZNF615, PRSS8, ZNF584, MOSPD1, ZNF441, GNRH2, CRTC1, GRB2, USB1, TRAPPC2, ZFP92, FBXW9, KAT14, GIT1, RAB3D, CSTF2, MYH10, ARSF, ARL4D, FKRP, ZNF317, USP31, NSF, LRFN1, CACNA1H, ZNF574, MEIS3, SMIM10L2B, PDXK, CYP2A7, B4GALT6, SPAG4, TTC19, BCL2L10, JOSD1, CYTH2, COL6A1, SAMD10, NIP7, TCF20, SLC35E4, ZNF681, DHX40, VPS33B, PRMT1, C1GALT1C1, CSDC2, LEO1, PGAP6, BTBD3, SMIM17, CDC50B, PLCXD1, RRN3, DCC, KIAA0753, TM9SF4, ELL, STX1B, ZNF630, DDRGK1, MED31, ZNF793, CAMKK1, SLC9A6, SLC25A23, TSHZ3, RAI2, ST13, EPS15L1, NOTUM, RILP, ZNF689, ZNF845, EARS2, ALOXE3, CBX6, GH1, PORCN, FGD1, RTBDN, ZC3H7B, ZNF749, SPPL2C, GNAL, PTPRS, UBR7, TIMP2, MAST1, ASMT, TTC39C, CFAP119, MCOLN1, CDH22, STMN3, DOK4, VAT1, CSNK2A2, RPTOR, KRT222, IGSF5, PDHA1, NOP56, ZCCHC18, FLYWCH1, SAMD14, KLF16, GDPD1, FZR1, MAP1S, MPND, MBD2, ZNF778
Column: elife-70779-fig8-data2.xlsx-Raw_enrichment_results-Unnamed_1666
Caption: of the adjusted p-value of each term. See also Figure 8—source data 1 and **Figure 8—source data 2**  Enrichment results of the genes in the consensus module (colored ‘turquoise’)

Genes (114): GINS3, ZNF668, ZNF132, RRP7A, RAB27B, C20orf203, LMTK3, CSNK1G2, AVP, C17orf100, GATD3, B9D2, PPP1R9B, KREMEN2, ARHGAP35, SLC8A2, UBFD1, PTPRA, HOMER3, MBD2, FHL1, ZNF69, NBR1, EARS2, LOC122526780, BAIAP2, MYADM, CAMSAP3, TEF, ASMTL, ADISSP, ZNF726, OSBP2, PWWP3B, TIMM50, SLC6A4, TMED6, RTL8C, ATF5, NLGN4X, KATNB1, RBM12, ZNF304, TRMT2B, UNC79, PRDM15, DNAJC5, CENPV, CANT1, RPA1, TNPO2, YPEL2, PIGQ, UBXN6, PLPPR2, GNB5, SREBF2, L3MBTL2, SMIM10L2A, NPTXR, MMP15, UBQLN2, FBXL19, SLC35E1, ZNF667, CFAP119, ZNF521, MFSD12, CHMP1B, SEC23B, ZNF772, SV2B, KRT23, GAS7, SAFB, TPSB2, GAREM1, CBX7, SCN4A, DUSP3, KCNB1, DEDD2, HES7, MAPK6, KCNN1, FARSA, EVPL, REX1BD, SYT16, ISM1, RAC3, MAST1, MAPT, SCML2, CPNE7, CLTC, ATP2B3, ATP2A3, GRIA3, AP1S2, WNT3, SH3KBP1, ANKRD27, CRB3, EBP, PRSS36, FTCD, TCEA2, BMERB1, ZNF653, PPP2R1A, FTSJ1, STS, ZNF559-ZNF177
Column: elife-70779-fig8-data2.xlsx-Raw_enrichment_results-Unnamed_1667
Caption: of the adjusted p-value of each term. See also Figure 8—source data 1 and **Figure 8—source data 2**  Enrichment results of the genes in the consensus module (colored ‘turquoise’)

Genes (114): HAP1, ZNF416, LRRC37A, TERF2, ASXL3, GSK3A, DHX40, TRIM72, SHROOM2, ASGR1, STS, FBXL19, DCTN5, TNFRSF13C, DNMT3B, NF1, ZNF470, MPPE1, RTBDN, UBE2G1, PACSIN2, ST8SIA3, KPTN, TFF3, TDRD12, MPP3, SPATA2L, CDC25B, PVALEF, PHF20, RBFOX3, ASB2, VAMP2, DESI1, PORCN, PCNT, PKMYT1, UBFD1, CDKL5, ECSIT, PRKCG, MAST3, ST8SIA2, LZTS3, AIRE, PTRH2, TAF4B, PTGIS, LOC102724200, ARL4D, ZNF512B, RTN4RL1, PIP5K1C, CBX6, PRSS8, MAP7D2, SLC25A42, RBBP7, TUBB4A, RPRML, ZNF473, MED26, CFAP20, INPP5J, BCL2L10, HSD11B1L, MMP15, CALR, ARSL, DUS1L, SLC24A3, SEMA6B, TBC1D25, MTHFD1, ZNF562, FGF13, SIPA1L3, VSTM2B, SPIN3, ZNF324B, ATP1A3, XYLT2, ZNF563, NPAS1, SLC9A6, TIMM8A, SCO1, MYO5A, TMEM59L, LRRC37A3, SYNGR1, GOT2, WDR7, GALR2, SMIM10L2B, UBE2I, NDUFAF5, ELAVL3, BTBD2, PRR36, ZNF749, MED31, ZNF287, ZNF610, XIAP, DBP, RANGAP1, RAB40C, STX1B, UBOX5, ABCC1, TBC1D8B, SELENOV, PNCK
Column: elife-70779-fig8-data2.xlsx-Raw_enrichment_results-Unnamed_1668
Caption: of the adjusted p-value of each term. See also Figure 8—source data 1 and **Figure 8—source data 2**  Enrichment results of the genes in the consensus module (colored ‘turquoise’)

Genes (114): FAM174B, PIK3R2, OTUB2, BORCS8, MAST1, ZBTB25, FASTKD5, SLC37A1, B4GALT5, KCNC3, ZSWIM9, ADPRM, KCTD1, CBX4, SHROOM2, SAMD10, STS, MACROD2, AP5S1, REPS2, BBC3, CLDN6, MCOLN1, FASN, ZNF772, CA11, ZNF528, AP3D1, WDR13, TMEM38A, C19orf12, DPF1, PDZD4, PYDC1, DCTN5, ARPP19, CSNK2A2, RNF157, KLHL26, ZNF324, NAA20, CA4, PIN1, RGS9, IL17RA, ST8SIA3, DDRGK1, NEDD4L, SMIM10L2A, AFG3L2, EIF1AX, NOL4, PFAS, MAGEC3, DYRK1B, RHBDL1, CACNG8, STX1B, BAIAP3, DHPS, ZNF653, NECAB3, DPH1, EBP, MGAT3, PRPS1, TCEA2, SMIM17, PAFAH1B3, DUSP3, ZNF668, LRRC37A2, MPP2, EIF4ENIF1, LOC102724594, CLTC, SMIM45, DLG4, CBX7, TGFBR3L, CHP2, GRIK5, FGF13, RAD23A, NOMO3, WDR88, ACLY, CFAP20, FANCA, DCAF12L2, EPN3, MSL3, CFAP410, MEI1, ARMCX2, ZC3H7B, DLGAP4, LRRC37B, EXOSC6, C17orf100, TIPE1, ZIK1, LONP1, TTLL1, SPNS2, CDH8, ZNF441, MATK, KPNB1, GNB5, PDHA1, CCDC144A, FSCN2, SPIN2B
Column: elife-70779-fig8-data2.xlsx-Raw_enrichment_results-Unnamed_1669
Caption: of the adjusted p-value of each term. See also Figure 8—source data 1 and **Figure 8—source data 2**  Enrichment results of the genes in the consensus module (colored ‘turquoise’)

Genes (112): RANGRF, DNAAF9, MIEF1, CSNK2A2, SLC9A6, CALR, DDX24, ZNF843, LDOC1, PANK2, AARS1, SPIRE2, ZNF549, PEX26, L1CAM, PRSS8, SHFL, TCEA2, SH3KBP1, LSM12, SPINT2, BCAS4, MPP3, BICDL2, NEDD4L, SLITRK4, BEAN1, NDRG3, SEPTIN3, ZNF835, SIN3B, PTRH2, LINGO3, ZNF668, WDR13, PTPRS, NACC1, PRPSAP1, ZNF69, ZNF468, RAB3A, CHP2, PSMC4, MLLT1, ARL17A, TBC1D16, CCNE1, NCAN, CRTC1, MAPRE2, APPBP2, CNKSR2, SUMO3, CACNA1G, MEIS3, FRMPD4, ZXDB, NHS, CLCN4, SYNGR1, LRP3, SREBF2, ZNF441, PLD6, DESI1, GARIN5A, RBM11, ZNF385C, ASGR1, PKNOX1, MCAT, GINS3, YBX2, CAMSAP3, MYO5A, PCSK1N, MYBBP1A, ZFR2, MAP2K4, RTBDN, FUT1, SMARCA1, SNAPC2, PRKCB, SHROOM2, OPRL1, LZTS3, AKAP5, UNKL, RHOT1, CEP76, TSC22D3, ZBTB45, DEPDC5, CDH2, ARHGDIA, UNC13C, LRRC28, TMEM143, DEDD2, SGSM2, PSMD12, ZNF530, TBKBP1, GRP, WDR24, CSNK1D, FLRT3, PRR19, CFAP61, MAP1LC3A, MBOAT7
Column: elife-70779-fig8-data2.xlsx-Raw_enrichment_results-Unnamed_1670
Caption: of the adjusted p-value of each term. See also Figure 8—source data 1 and **Figure 8—source data 2**  Enrichment results of the genes in the consensus module (colored ‘turquoise’)

Genes (114): SLC5A2, LOC102724594, TRPC5, SLX9, TLK2, MAFG, UBE2O, SMIM45, SYNGR4, ZNF526, MNT, DDRGK1, CMTM1, INO80C, KPTN, G6PC3, TSHZ3, ATRN, SAFB, SPTB, CTXN1, TUBA8, MEI1, ARHGAP44, YBX2, PRPS2, FBXL16, CACNG3, MAGEC3, SLC35A2, MRTFA, TCF25, LILRB5, LHB, ST3GAL2, RNMT, DSN1, MSL3, PEG3, TCF20, RNF24, TTLL12, B4GALT6, ZNF69, SLC25A41, MPP2, AMER1, KLHL34, ZNF134, KCNH4, NEURL4, ALOX15, FLCN, PDE4C, GRP, CLCN7, CA10, ZNF213, NDRG4, SP6, ADNP, LYSMD4, NSF, GGT7, ANGPTL6, SUGP2, GPI, U2AF1, PRKCB, GINS3, ASPDH, GNG7, YJEFN3, NRSN2, OPRL1, NDEL1, CA4, GGN, USP25, FGF13, IER2, PPP4R4, ZNF878, OCEL1, NPIPA9, PRSS8, ATCAY, RAD23A, RPTOR, MC4R, FOXK2, RHBDL3, PCSK2, SYNDIG1, MGAT3, HCCS, ARPP19, IDS, OCRL, PCSK1N, ZNF780A, YWHAH, TMEM145, PRSS36, MYZAP, KPNA2, BEX5, ZNF416, MAST1, RAI2, DNASE1L1, ZNF845, EIF1AX, PRR36
Column: elife-70779-fig8-data2.xlsx-Raw_enrichment_results-Unnamed_1671
Caption: of the adjusted p-value of each term. See also Figure 8—source data 1 and **Figure 8—source data 2**  Enrichment results of the genes in the consensus module (colored ‘turquoise’)

Genes (114): ARSG, GAREM1, ADARB1, ZIK1, ZNF263, DNAAF9, RUSF1, RAB40B, C17orf75, NAPA, MC4R, SLC39A6, CILP2, LDOC1, NRIP1, ZNF671, TRIB3, CACNG3, TNK1, APMAP, ELAC2, WNT3, KCNG1, HSD11B1L, MAPK8IP3, CYB561, PDCD2L, NCAM2, ALDH1A2, HSFX1, SLC25A23, MC1R, DIRAS1, MSL3, BABAM1, PNPO, ZNF563, MYH10, SREBF2, ATP6AP1, SCML2, NACC1, LIN7B, PNPLA3, ATP6V0A1, SLC25A17, PIM2, KCNJ14, MYZAP, FARSA, ZKSCAN2, RFPL2, SEPTIN3, ADRA1D, NLRP2, CERS3, IL34, PDXK, ANKRD27, MAP3K10, TOM1L1, HDAC5, TRAPPC2, TGFBR3L, MED9, SPRED3, CACNA1A, SSBP4, SHANK1, NMRK2, MYADM, BAIAP2, TUNAR, UTP14A, ELAVL1, BLCAP, ASB12, MBTPS2, PAFAH1B1, RNF152, THUMPD1, TRIM72, NEURL4, GOT2, ARMC6, FRMPD4, ADISSP, NOTUM, PRSS36, SLITRK4, TMEM191B, ARMCX5, HTR2C, RRP7A, ESCO1, GSS, CNKSR2, BFSP1, LOC102724594, LSM12, ZNF878, SLC35A2, ICAM5, ZNF749, CMTM4, GSK3A, GLTPD2, GNG13, NDRG4, PHLDB3, GPX2, APPBP2, MIEF1, CYGB
Column: elife-70779-fig8-data2.xlsx-Raw_enrichment_results-Unnamed_1672
Caption: of the adjusted p-value of each term. See also Figure 8—source data 1 and **Figure 8—source data 2**  Enrichment results of the genes in the consensus module (colored ‘turquoise’)

Genes (117): NFE2L1, DGCR6, EEF2, COASY, CSNK2A1, GP6, DEF8, RAC3, AP1S2, ZNF772, PRNP, AFF2, KRABD5, ABHD8, FRMPD4, RNF152, PBX4, CACNA1H, ZSWIM4, ACE, LMTK3, ZNF563, FAHD1, GAS7, TBCD, NLGN2, CACNA1I, LONP1, REXO5, ZNF575, CIC, HROB, MMP24OS, CA7, GOT2, SLC25A42, LIPC, USP25, RCVRN, RPRML, CDC25B, MINK1, COX11, IER2, KLK7, PIM2, ALDH1A2, PRKCG, OTUD5, NNAT, CALR, PNMA6F, ATP9A, TNFRSF13C, THOP1, SYN3, ZGLP1, GDI1, SSTR2, CDKL5, ELL, BCAS3, PTCHD1, G6PC3, PRPS2, RAB15, COX10, TOM1L2, RBM11, ZNF267, RAP1GAP2, PCBP3, TUBB4A, L3MBTL2, GATD3, ENTPD6, C19orf73, RELCH, KLHL34, VAC14, ZNF814, JMJD6, DHPS, SLC25A14, RYR1, PSMD11, TNK1, RRP7A, PVALEF, ATRN, TM2D3, TRIM72, KAT14, TIGD7, ASXL3, GPRASP1, ZC4H2, SAMM50, ZNF181, HEMK2, MOCOS, C14orf132, ZNF541, ASB7, IDS, PYDC1, ZKSCAN2, CDH8, HS3ST4, ZNF530, TDRD12, IL13RA2, PACSIN2, CCNP, SNAPC2, ADAMTS10, RMC1
Column: elife-70779-fig8-data2.xlsx-Raw_enrichment_results-Unnamed_1673
Caption: of the adjusted p-value of each term. See also Figure 8—source data 1 and **Figure 8—source data 2**  Enrichment results of the genes in the consensus module (colored ‘turquoise’)

Genes (116): HNRNPL, FTCD, SYAP1, CLTCL1, EIF2S3, ZNF267, KPNB1, ARHGAP36, POLR3F, KDM8, ZNF843, MCOLN1, ADSL, OR2C1, RRP7A, COG1, AIRE, NACC1, SLC23A2, REX1BD, PDE4A, NRIP1, XRCC1, CACNG8, DHPS, OTUD5, CALB2, MLLT1, RRAD, ARHGDIG, DUS1L, BORCS8, MEIOB, RANGAP1, TMEM185A, GID4, CDK5R1, CACNA1A, TP53TG3D, CTXN1, LIPC, FHOD3, HLF, VSTM2L, GPHN, HDAC5, NOL4, HS3ST4, ZSCAN1, ASB16, MLX, KCND1, UBE2Z, PRPS2, HS3ST3B1, PYGB, PLD3, TM2D3, MMP24, GPRASP2, EPS8L1, MFSD11, P2RX5, CHODL, ANKRD29, KCNH6, ZNF559-ZNF177, UBL4A, SCRT2, SLC35G6, PGRMC1, HSFX1, ZCCHC2, QTGAL, AP1S2, PACSIN2, ZNF134, FAAP24, ZBTB7A, PYDC1, ZFP64, ZNF30, CDC25B, METTL2A, PTCHD1, RELCH, FSCN2, ZFP92, PPFIA3, RORA, PALM3, ZC3H12B, ZNF549, SPHK2, ZNF14, GAS7, KLK10, NUP50, CCT8, PAFAH1B3, LDAF1, PDHA1, ZNF556, FBXW9, TTLL1, ZSWIM9, SCO1, NLGN2, DDA1, CDH8, GSKIP, C17orf107, LARGE1, TPSB2, AP5S1, BEAN1
Column: elife-70779-fig8-data2.xlsx-Raw_enrichment_results-Unnamed_1674
Caption: of the adjusted p-value of each term. See also Figure 8—source data 1 and **Figure 8—source data 2**  Enrichment results of the genes in the consensus module (colored ‘turquoise’)

Genes (115): SYNGR3, GPRASP3, ZC3H7B, KCND1, PHLPP2, PDK3, VPS35, SCO1, HROB, TOM1, PHOSPHO1, FBXO27, CYP24A1, TNFRSF11A, ZNF843, ADAMTS5, PCNT, PRKACA, SLC35G6, DRG2, LRRN4, ARHGDIG, DBNDD1, PACSIN2, TBKBP1, RBBP9, POLR2A, PGAP6, FASN, EIF2S1, TTC39C, NCAN, TMEM59L, CES3, NKRF, VRK1, ANKRD24, TTLL1, IRGQ, CDKN2D, GTPBP3, CMTM1, ZNF551, RBBP7, UBE2I, CDH7, DLG3, HSFX1, ZNF57, TMUB2, ZNF416, ADCYAP1, MAPRE2, MAP7D2, TTI1, RORA, DBP, GRIPAP1, ADPRM, CAMTA2, IER2, SLC25A23, GSG1L, KDM8, TLK2, G6PD, ZSCAN18, TTLL12, NUMBL, TLN2, PANK2, SPAG4, TP53TG3D, SYAP1, PRR19, ZNF93, MBOAT7, CCDC47, IGLON5, GTSE1, SEPTIN5, CD99L2, ACOT9, TRAPPC2, CRYM, HS6ST2, SLC5A2, CFAP410, PIN1, RAB37, TIAM1, ASIC2, ARHGDIA, ZNF286A, TUBG1, PPP1R12C, TMEM143, MGAT5B, ADAMTS10, GPATCH1, PALM3, TNPO2, FXYD7, USP25, FAM110A, CAMKK1, PNCK, GINS1, ZNF174, MCHR1, AP5S1, MMD, CELF4, CAMSAP3, SCAF1
Column: elife-70779-fig8-data2.xlsx-Raw_enrichment_results-Unnamed_1675
Caption: of the adjusted p-value of each term. See also Figure 8—source data 1 and **Figure 8—source data 2**  Enrichment results of the genes in the consensus module (colored ‘turquoise’)

Genes (113): TAFA5, PGAP6, GSG1L, ATP2A3, SLC24A3, PDZD9, TTLL1, FADS6, GNB1L, TLN2, GABRQ, HEMK2, BCL11B, DOC2B, CACNA1A, LPIN2, CDH7, TK1, TUBG2, MCAT, POLR2A, ORC6, ZNF682, CD99L2, NANP, CSNK1D, TUBB4A, MPPED1, REPS2, TPM1, NOG, SNPH, INO80C, WDR88, TMX4, CMTM4, PDZD4, RTBDN, RUSF1, HAS1, SYNGR4, KLHL26, TMEM229B, PRKACA, RBM12, TMEM132E, ZNF559-ZNF177, RIT2, BEX1, SHD, MYO15A, TMEM145, SEPTIN6, LRFN1, MIS18A, CHODL, CABYR, ATXN7L3, ZFP3, RBBP7, TMX3, SHFL, ZNF154, DOK5, PRMT1, ADGRL1, SNAPC2, CARM1, TTC19, RASD2, GPC3, EGLN2, CES4A, SYT5, SBK1, HAPLN4, TFE3, GH1, IL17RA, PROSER3, NXPH3, ZNF544, TMUB2, ZIK1, TRPM2, CYB561, PANK2, MAP2K4, LENG9, ZNF77, ZNF821, EIF1AX, LANCL3, BAIAP3, ADPRM, MAFG, UNC13A, TEF, RAB11FIP3, VPS35, ZMYM3, RNF24, ZNF597, SLC32A1, PDK3, NTHL1, MRPL10, SENP3, SLC25A17, FUT1, AP1S2, KCNN4, IKBKG
Column: elife-70779-fig8-data2.xlsx-Raw_enrichment_results-Unnamed_1676
Caption: of the adjusted p-value of each term. See also Figure 8—source data 1 and **Figure 8—source data 2**  Enrichment results of the genes in the consensus module (colored ‘turquoise’)

Genes (114): RTL5, ZNF649, FKBP1A, TMEM255A, SLC39A6, L3MBTL2, CSDC2, KCTD2, ACTR5, ADRA1D, ZNF671, CRTC1, ARHGAP44, CA12, SULT1A2, ALKBH5, CYP2A6, MCAT, ZSWIM4, ORC6, ZNF626, DHDH, ELAVL1, DOK6, NAA20, TNFSF9, NCAM2, SPOP, PSMD7, TPM1, ARG2, L1CAM, DKC1, SLC1A6, RPS6KA3, NUP88, ADGRL1, NHS, SBK1, HPRT1, SULT4A1, ZNF426, SP6, LRRC37A3, TPX2, RTL10, LANCL3, PIGQ, ZNF830, CYP46A1, ATF5, EEF2K, PRRG3, MEGF8, TM6SF2, SELENOV, NOTUM, RUNDC3A, FXR2, RAB11FIP3, PKD1, NSDHL, KCNH6, TMX3, CBLN4, SYT4, ZNF530, CENPV, ZNF521, CACNA1F, MAP1S, KRABD5, ATXN7L3, MAP2K4, KCNJ14, FSD1, ALG12, EPB41L3, YIPF2, IFT38, BRSK1, SENP3, MAST1, NLRP2, FOXRED2, PHF20, ZNF45, PGS1, GPI, SYAP1, PEX26, SLC9A5, ERVK3-1, DGKE, UBE2G1, TTLL12, UNKL, TCEAL1, PLCB1, HDIP1, KIRREL2, CCR10, CCT8, RNF24, RPH3AL, SUMO3, FOXK2, XK, CA7, ZNF267, URB1, ANGPTL6, TLE6, CCDC120
Column: elife-70779-fig8-data2.xlsx-Raw_enrichment_results-Unnamed_1677
Caption: of the adjusted p-value of each term. See also Figure 8—source data 1 and **Figure 8—source data 2**  Enrichment results of the genes in the consensus module (colored ‘turquoise’)

Genes (112): FXR2, TCP10L, IL11, MOCOS, FARSA, LRRC36, FAM171A2, GABRA3, MIEF2, ZNF66, MCOLN1, PLCB4, NETO2, CA12, KCTD1, MAGIX, CD226, ZNF223, RAB26, SIRPB1, RDH11, ARVCF, TP53TG3D, GLG1, RAC3, PIGQ, ADRA1D, MPPED1, LIG3, INSM1, TIMP2, DNASE1L1, HDIP1, ZSCAN22, RGS9, CACNG2, PPP1R3F, RAB40B, ICAM5, PNPO, SULT4A1, RBBP7, CYTH2, TMEM200C, AKAP8, PSMC4, LIAT1, PPP2R1A, AKAP1, DOK6, XKR7, FAM117A, SMIM10L2B, PALM3, SULT1A1, TSPAN7, EPB41L1, TIMM29, ZNF134, ZNF317, TUBA8, PPP1R16B, DCAF12L2, MPND, CNFN, HOMER3, PNPLA5, ZNF587B, ARK2N, CILP2, ZNF473, PRNP, DESI1, HERC1, RAB40C, RANGAP1, CNKSR2, CCDC47, ELAC2, RAI2, ARHGAP44, MPP1, PNMA3, SULT1A2, LHB, RUNDC3A, SPNS2, RPAIN, TIAM1, ZNF287, ARMC7, EML1, APP, NLRC3, RRAD, DENND6B, SHBG, ZNF562, CLCN7, ZNF529, TLE5, CITED1, CYP2A7, CNTNAP1, POLR3E, RAE1, PDCD2L, ATP6AP2, ZNF267, GP6, KCNN1, ADARB1
Column: elife-70779-fig8-data2.xlsx-Raw_enrichment_results-Unnamed_1678
Caption: of the adjusted p-value of each term. See also Figure 8—source data 1 and **Figure 8—source data 2**  Enrichment results of the genes in the consensus module (colored ‘turquoise’)

Genes (111): LMTK3, SMIM10L2A, EIF3C, HEMK2, NFE2L1, KAT7, PNMA3, ZNF567, WIZ, CASKIN1, MYBBP1A, ZNF154, SIRPA, TP53TG3D, RTTN, CSNK1G1, EVL, SYP, ZGLP1, SCN4A, ARK2C, SMARCA1, ZNF181, GGA3, LIN7B, HSD11B2, PRKACA, ZNF426, RDH12, PCBP3, COX10, ATP6AP1, SLX4, CALR, KCNC3, SACK1D, CES3, CLEC4G, ZNF546, VPS53, TVP23B, ITFG1, ZNF610, DLGAP4, MEIOC, DUS1L, NETO2, SUGP2, ZNF235, PIK3R2, MAPK8IP3, SMARCA4, TM9SF4, ZNF493, PPP6R2, PIN1, ZNF74, RTL6, CANT1, RAD51D, PBX4, ATP1A3, USP27X, RAB40C, PRNP, SLC23A2, SYNJ1, ZNF814, ELAC2, ZC3H7B, PHLDB3, PPP1R12C, ZNF584, CCDC144A, CD226, FHOD3, CACNG5, GNA11, BRCC3, ARHGAP28, KLHL34, PITPNM3, BECN1, TMEM191B, PNMA6A, PAK5, HUNK, TBCD, SCML2, UBE2S, UBXN6, RAB22A, FAM171A2, LRRC36, PABPC1L2B, HERC1, ATP6AP2, CDR2, RAI2, VPS35, PNPLA5, EPX, SREBF2, RAB9B, NAPB, SSTR3, ZNRF1, CDH2, EFNB3, RHBDL1, CASK
Column: elife-70779-fig8-data2.xlsx-Raw_enrichment_results-Unnamed_1679
Caption: of the adjusted p-value of each term. See also Figure 8—source data 1 and **Figure 8—source data 2**  Enrichment results of the genes in the consensus module (colored ‘turquoise’)

Genes (110): NUP50, RAB39B, ZNF780B, QTGAL, FTCD, B4GALT6, ZSCAN1, GDI1, PTPRT, HSD11B2, DBP, TEF, FDX2, DGCR6, ZNF562, ITGA3, IFNAR1, GEMIN4, SLC9A7, SCARF2, GRB2, CBLN2, CACNG4, SYNDIG1, ORC6, OCRL, SMPX, SEMA6B, PLPPR2, ANGPTL6, CELF4, PTGES3L, BOLA2, CASK, ELFN2, ZNF14, ITFG1, C20orf203, AP1M1, ARMC6, SLC23A2, PHKB, RAB3A, ADAM11, ZNF575, ACTN1, PLD6, ST8SIA5, HS3ST3B1, RAD23A, ZNF671, FAHD1, VAPB, ADGRL1, ZNF628, RWDD2B, ZCCHC18, ZNF91, CHD3, CACNG5, GARIN5A, ZNF30, TRAP1, SBF1, VPS35, PRR36, CSNK1G1, CDS2, RHBDL1, PPP6R1, SAMM50, ALOX15, ATP6V0D1, GRIK5, ZNF132, ZNF829, SEPTIN3, PNMA6A, RNF43, ANKEF1, STK35, PNMA6F, WDR24, SACK1G, PTPRM, RBFOX3, CACNA1F, CDKL5, ZNF233, C19orf73, CLCN5, SLC9A5, MEIOC, KIAA0753, ZFP1, NLE1, FASN, MLST8, COX10, DEGS2, UBE2Z, SCML2, PABPC1L2A, NDRG3, PIF1, MIS18A, SLC9A6, CELF5, HS3ST2, ZNF528
Column: elife-70779-fig8-data2.xlsx-Raw_enrichment_results-Unnamed_1680
Caption: of the adjusted p-value of each term. See also Figure 8—source data 1 and **Figure 8—source data 2**  Enrichment results of the genes in the consensus module (colored ‘turquoise’)

Genes (110): AP2B1, LONP2, SLC9A7, GRIK1, FLCN, CSNK1D, PTCHD1, PPP1R3F, BMP2, MEIOB, PPFIA3, PGP, PDXP, SLC1A6, ZNF574, HDHD2, RADX, ZNF534, RS1, ZNF682, FXYD7, USP31, EVPL, ELAVL3, APMAP, ZNF286A, EPS15L1, ZNF587B, FGF13, CBX8, G6PD, ZNF681, CCDC106, RTL6, NETO1, MEI1, ZNF285, SYT4, NEXMIF, DGCR2, CDKL5, NACC1, TGFBR3L, LRRC36, FZR1, PNMA6F, DNAJC28, WDR24, MTFMT, SPATC1L, GALNT16, PSMD12, GLOD4, PDK2, KCNAB3, ZFP92, IL11, RAB12, SLC25A42, ZNF324B, ICAM5, LRRC4B, ADAT1, B9D1, TRIM37, PDE4C, ZFY, TIPE1, DNMT3B, LOC122526780, MAP3K10, NUDT10, PDHA1, ADCY9, SIRAL2, DSN1, PHKB, KLHL22, ZNF875, CDS2, CTCF, XRCC1, CACNG4, WARS1, ACR, CDK16, ADCYAP1, ADAM11, FBXL16, HDIP1, TCF20, GNAS, PIN1, PHOSPHO1, SRSF6, ORC6, EFTUD2, SNAP25, GAREM1, RUNDC1, PIF1, SULT1A4, TMC2, PDE4A, GLTPD2, HS3ST3B1, SLC25A14, ATP6V0D1, ZSCAN18, CA11
Column: elife-70779-fig8-data2.xlsx-Raw_enrichment_results-Unnamed_1681
Caption: of the adjusted p-value of each term. See also Figure 8—source data 1 and **Figure 8—source data 2**  Enrichment results of the genes in the consensus module (colored ‘turquoise’)

Paper: PMC9005191 (part 127 of 167)
